Paper: PMC11045446
Gene lists read by software from the paper's tables and supplementary files (Rummagene). Names were converted to human gene symbols, whatever the organism studied; row order is not kept.

Column: 12931_2024_2800_MOESM1_ESM.pdf-0-Target
Genes (18): POU5F1, NEK10, RPLP0, HMBS, UBC, CFTR, CCP110, DNAH5, CDX2, SCGB3A2, SOX2, TP63, SOX17, MUC5AC, FOXJ1, HNF4A, FOXA2, NKX2-1

Column: 12931_2024_2800_MOESM1_ESM.pdf-1-Target
Genes (9): SOX2, KRT5, FOXI1, MUC5AC, CFTR, ASCL1, TP63, SCGB3A2, NKX2-1
